Paper: PMC9172052
Gene lists read by software from the paper's tables and supplementary files (Rummagene). Names were converted to human gene symbols, whatever the organism studied; row order is not kept.

Column: 12943_2022_1595_MOESM3_ESM.docx-0-Table_S2_The_upregulated_circRNAs_previously_reported_based_on_circRNA_profiling_of_six_paired_SCLC_tissues_1
Caption: 38 identified circVAPA as a significantly upregulated circRNA (Fig. 1A, B and Table S1, S**2**)  Additional file 3: Table S2. The upregulated circRNAs previously reported based on circRNA profiling of six paired SCLC tissues
Genes (5): THRAP3, STXBP5L, VAPA, SEC31A, SATB1

Column: 12943_2022_1595_MOESM5_ESM.docx-0-Unnamed_0
Caption: Since circVAPA could behave as a ceRNA against miR-377-3p and miR-**4**  Additional file 5: Table S4. Common candidate targets of miR-377-3p and miR-494-3p
Genes (41): NRXN1, NUP210, NAV2, PURB, SOD2, DCP2, GNAS, VPS13C, DENND5B, CD59, PRRC2B, PCMTD2, PPARGC1B, AAK1, DPY19L1, NSD1, ZFX, XIAP, ANKRD13A, ZC3H12C, MTR, KDM2B, ZNF652, QKI, GPR63, LARP4, ADARB1, NREP, XPO1, IGF1R, FOXM1, CMTM3, NCEH1, ANGEL2, ULK2, ATXN1, PDPR, LONRF2, ZFHX3, PHLPP2, SLC38A2
